Paper: PMC7092606
Source: Rummagene, which extracts columns of genes from supplementary tables. Genes are given as human symbols even where the study used another organism, and not in the table's order.

Column: 13046_2020_1557_MOESM2_ESM.xls-sTable_1-Supplementary_Table_1_Detailed_genomic_information_of_100_PTKs_genes_and_the_mutation_frequency_in_605_EOC_patients_from_TCGA
Caption: 100 PTK genes (Fig. 1a; Additional file 1: Supplementary Figure 1 and Additional file **2**)  Additional file 2: Supplementary Table 1. Detailed genomic information of 100 PTKs genes and the mutation frequency in 605 EOC patients from TCGA. Supplementary Table 2. List of RET missense mutations identified in EOC patients from the TCGA. Supplementary Table 3. Summary of all RET missense mutations identified in EOC patients
Genes (100): ABL1, ABL2, ALK, AXL, BLK, BMX, BTK, CSF1R, CSK, DDR1, DDR2, EGFR, EPHA1, EPHA10, EPHA2, EPHA3, EPHA4, EPHA5, EPHA6, EPHA7, EPHA8, EPHB1, EPHB2, EPHB3, EPHB4, EPHB6, ERBB2, ERBB3, ERBB4, FER, FES, FGFR1, FGFR2, FGFR3, FGFR4, FGR, FLT1, FLT3, FLT4, FRK, FYN, HCK, IGF1R, ILK, INSR, INSRR, IRAK4, ITK, JAK1, JAK2, JAK3, KDR, KIT, KSR1, LCK, LMTK1, LMTK2, LMTK3, LTK, LYN, MAP3K20, MATK, MERTK, MET, MST1R, MUSK, NPR1, NPR2, NTRK1, NTRK2, NTRK3, PDGFRA, PDGFRB, PKDCC, PLK4, PTK2, PTK2B, PTK6, PTK7, RET, ROR1, ROR2, ROS1, RYK, SRC, SRMS, STYK1, SYK, TEC, TEK, TEX14, TIE1, TNK1, TNK2, TNNI3K, TXK, TYK2, TYRO3, YES1, ZAP70
